Paper: PMC5968398
Source: Rummagene, which extracts columns of genes from supplementary tables. Genes are given as human symbols even where the study used another organism, and not in the table's order.

Column: Table_2.docx-0-ABCB1
Caption: Click here for additional data file
Genes (42): ABL1, ADA, AHR, AICDA, AIRE, APP, ARG1, ARG2, ARHGDIB, ATG10, ATG12, ATG16L1, ATG5, ATG7, ATM, B2M, B3GAT1, BATF, BATF3, BAX, BCAP31, BCL10, BCL2, BCL2L11, BCL3, BCL6, BID, BLNK, BST1, BST2, BTK, BTLA, C1QA, C1QB, C1QBP, C1R, C1S, C2, C3, C4BPA, C5, RTRAF

Column: Table_2.docx-0-C6
Caption: Click here for additional data file
Genes (41): C7, C8A, C8B, C8G, C9, CAMP, CARD9, CASP1, CASP10, CASP2, CASP3, CASP8, CCL11, CCL13, CCL15, CCL16, CCL18, CCL19, CCL2, CCL20, CCL22, CCL23, CCL24, CCL26, CCL3, CCL4, CCL5, CCL7, CCL8, CCND3, CCR1, CCR10, CCR2, CCR5, CCR6, CCR7, CCR8, CCRL2, CD14, CD160, CD163

Column: Table_2.docx-0-CD164
Caption: Click here for additional data file
Genes (43): CD19, CD1A, CD1D, CD2, CD209, CD22, CD24, CD244, CD247, CD27, CD274, CD276, CD28, CD34, CD36, CD3D, CD3E, CD4, CD40, CD40LG, CD44, CD46, CD48, CD5, CD53, CD55, CD58, CD59, CD6, CD7, CD70, CD74, CD79A, CD79B, CD80, CD81, CD82, CD83, CD86, CD8A, CD8B, CD9, POLR1G

Column: Table_2.docx-0-CD96
Caption: Click here for additional data file
Genes (39): CD99, CDH5, CDKN1A, CEACAM1, CEACAM6, CEACAM8, CEBPB, CFB, CFD, CFH, CFI, CFP, CHUK, CIITA, CISH, CLEC4A, CLEC4E, CLEC5A, CLEC6A, CLEC7A, CLU, CMKLR1, CR1, CR2, CRADD, CSF1, CSF1R, CSF2, CSF2RB, CSF3R, CTNNB1, CTSC, CTSG, CTSS, CUL9, CX3CL1, CX3CR1, CXCL1, CXCL10

Column: Table_2.docx-0-CXCL11
Caption: Click here for additional data file
Genes (40): CXCL12, CXCL13, CXCL2, CYBB, DEFB1, DEFB103A, DEFB103B, DEFB4A, DPP4, DUSP4, EBI3, EDNRB, EGR1, EGR2, ENTPD1, EOMES, ETS1, FADD, FAS, FCAR, FCER1A, FCER1G, FCGR2A, FCGR2B, FCGRT, FKBP5, FN1, FOXP3, FYN, GATA3, GBP1, GBP5, GFI1, GNLY, GP1BB, GPI, GPR183, GZMA, GZMB, GZMK

Column: Table_2.docx-1-HAMP
Caption: Click here for additional data file
Genes (42): ELP1, HAVCR2, HFE, HLA-A, HLA-B, HLA-C, HLA-DMA, HLA-DMB, HLA-DOB, HLA-DPA1, HLA-DPB1, HLA-DQA1, HLA-DQB1, HLA-DRA, HLA-DRB1, HLA-DRB3, HRAS, ICAM1, ICAM2, ICAM3, ICAM4, ICAM5, ICOS, ICOSLG, IDO1, IFI16, IFI35, IFIH1, IFIT2, IFITM1, IFNA2, IFNAR1, IFNAR2, IFNB1, IFNG, IFNGR1, IGF2R, IKBKB, IKBKE, IKBKG, IKZF1, IKZF2

Column: Table_2.docx-1-IKZF3
Caption: Click here for additional data file
Genes (42): IFNL1, IFNL2, IL10, IL10RA, IL11RA, IL12A, IL12B, IL12RB1, IL13, IL13RA1, IL15, IL16, IL17A, IL17B, IL17F, IL18, IL18R1, IL18RAP, IL19, IL1A, IL1B, IL1R1, IL1R2, IL1RAP, IL1RN, IL2, IL20, IL21, IL21R, IL22, IL22RA2, IL23A, IL23R, IL26, IL27, IL2RA, IL2RB, IL2RG, IL3, IL32, IL33R, IL36R

Column: Table_2.docx-1-IL4
Caption: Click here for additional data file
Genes (39): CXCL8, IL4R, IL5, IL6, IL6R, IL6ST, IL7, IL7R, IL9, ILF3, IRAK1, IRAK2, IRAK3, IRAK4, IRF1, IRF3, IRF4, IRF5, IRF7, IRF8, IRGM, ITGA2B, ITGA4, ITGA5, ITGA6, ITGAE, ITGAL, ITGAM, ITGAX, ITGB1, ITGB2, ITLN1, ITLN2, JAK1, JAK2, JAK3, KCNJ2, KIR3DL1, KIR3DL2

Column: Table_2.docx-1-KIR3DL3
Caption: Click here for additional data file
Genes (42): KIT, KLRB1, KLRC1, KLRC2, KLRC3, KLRC4, KLRD1, KLRF1, KLRF2, KLRG1, KLRG2, KLRK1, LAG3, LAIR1, LAMP3, LCK, LCP2, LEF1, LGALS3, LIF, LILRA1, LILRA2, LILRA3, LILRA4, LILRA5, LILRA6, LILRB1, LILRB2, LILRB3, LILRB4, LILRB5, LITAF, LTA, LTB4R, LTB4R2, LTBR, LTF, LY96, MAF, MALT1, MAP4K1, MAP4K2

Column: Table_2.docx-1-MAP4K4
Caption: Click here for additional data file
Genes (43): MAPK1, MAPK11, MAPK14, MAPKAPK2, MARCO, MASP1, MASP2, MBL2, MBP, MCL1, MIF, MME, MR1, MRC1, MS4A1, MSR1, MUC1, MX1, MYD88, NCAM1, NCF4, NCR1, NFATC1, NFATC2, NFATC3, NFIL3, NFKB1, NFKB2, NFKBIA, NFKBIZ, NLRP3, NOD1, NOD2, NOS2, NOTCH1, NOTCH2, NT5E, PAX5, PDCD1, PDCD1LG2, PDCD2, PDGFB, PDGFRB

Column: Table_2.docx-2-PECAM1
Caption: Click here for additional data file
Genes (39): PIGR, PLA2G2A, PLA2G2E, PLAAT4, PLAU, PLAUR, PML, POU2F2, PPARG, PPBP, PRDM1, PRF1, PRKCD, PSMB10, PSMB5, PSMB7, PSMB8, PSMB9, PSMC2, PSMD7, PTAFR, PTGER4, PTGS2, PTK2, PTPN2, PTPN22, PTPN6, PYCARD, RAF1, RAG1, RAG2, RELA, RELB, RORC, RUNX1, S100A8, S100A9, S1PR1, SELE

Column: Table_2.docx-2-SELL
Caption: Click here for additional data file
Genes (43): SELPLG, SERPING1, SH2D1A, SIGIRR, SKI, SLAMF1, SLAMF6, SLAMF7, SLC2A1, SMAD3, SMAD5, SOCS1, SOCS3, SPP1, SRC, STAT1, STAT2, STAT3, STAT4, STAT5A, STAT5B, STAT6, SYK, TAGAP, TAL1, TAP1, TAP2, TAPBP, TBK1, TBX21, TCF4, TCF7, TFRC, TGFB1, TGFBI, TGFBR1, TGFBR2, THY1, TICAM1, TIGIT, TIRAP, TLR1, TLR2

Column: Table_2.docx-2-TLR3
Caption: Click here for additional data file
Genes (43): STING1, TLR4, TLR5, TLR7, TLR8, TLR9, TNF, TNFAIP3, TNFAIP6, TNFRSF10C, TNFRSF11A, TNFRSF13B, TNFRSF13C, TNFRSF14, TNFRSF17, TNFRSF1B, TNFRSF4, TNFRSF8, TNFRSF9, TNFSF10, TNFSF11, TNFSF12, TNFSF13B, TNFSF15, TNFSF4, TNFSF8, TOLLIP, TP53, TRAF1, TRAF2, TRAF3, TRAF4, TRAF5, TRAF6, TYK2, UBE2L3, VCAM1, VTN, XBP1, XCL1, XCR1, ZAP70, ZBTB16

Column: Table_2.docx-2-ZEB1
Caption: Click here for additional data file
Genes (11): CCR9, IDO2, IFI44L, IFI6, IRF9, ISG15, MAVS, OAS1, SAMHD1, STING1, TREX1

Column: fimmu-09-00755.nxml--Gene
Caption: We found that the transcriptome of DCs was significantly different in early RA with 1**2**  Differentially expressed genes between early rheumatoid arthritis (RA) and healthy control DCspDC: early RA vs healthy controlsCSF1RPRDM1IRF4CD164IL6RMAPK14IFNAR1CD48IL6STTNFSF4CCR5TNFRSF17CD1c+ DC: early RA vs healthy controlsCDKN1AIFITM1NFIL3BCL3ICOSLGALAS1CASP8TAGAPIKZF1IRF8TRAF5PSMB5ITGA5POLR1BFKBP5CASP3CCR2CCR6TNFBTLA
Genes (32): ALAS1, BCL3, BTLA, CASP3, CASP8, CCR2, CCR5, CCR6, CD164, CD48, CDKN1A, CSF1R, FKBP5, ICOSLG, IFITM1, IFNAR1, IKZF1, IL6R, IL6ST, IRF4, IRF8, ITGA5, MAPK14, NFIL3, POLR1B, PRDM1, PSMB5, TAGAP, TNF, TNFRSF17, TNFSF4, TRAF5

Column: Table_1.DOCX-0-Gene
Caption: Click here for additional data file
Genes (5): IFI44L, IFI6, ISG15, MX1, OAS1
